Paper: PMC9213771
Source: Rummagene, which extracts columns of genes from supplementary tables. Genes are given as human symbols even where the study used another organism, and not in the table's order.

Column: mmc1.docx-1-Target_gene
Caption: Supplemental file.rev
Genes (5): SGPL1, SGPP1, SPHK1, SPHK2, SPTLC1

Column: mmc1.docx-2-id
Caption: Supplemental file.rev
Genes (49): A4GALT, ACTR2, ACTR3, ADAM30, AHR, ARIH1, ARPC3, ARPC4, ATP6V0A2, B4GALT5, CERS2, COG4, ELOVL1, EMC6, FBP2, GALE, GATA6, GLCE, GOLPH3, H3C13, HS2ST1, KCNA3, LAPTM4A, LLPH, MBNL1, MNT, PKN2, PLPP3, POLR2C, RSBN1, SGPP1, SIKE1, SLC35A2, SLC3A2, SLC61A1, SLMAP, SPPL3, SSR4, SYNCRIP, TFB1M, TM9SF2, TMEM165, TMPRSS7, UBE2S, UGCG, VPS51, VPS54, ZNF699, ZNF75A

Column: mmc1.docx-2-id_1
Caption: Supplemental file.rev
Genes (49): ARNT, ARPC2, ATP6V1D, C2orf15, CCDC167, CLEC16A, CTNNBL1, DIPK1B, DIRAS2, EED, ELMO2, FAM20B, FBXO2, GLTP, GNPTAB, GNPTG, HPS6, HYOU1, ICE1, MAML3, MGAT2, NANOS2, NCKAP1, NPC1, OR2K2, PIGY, PIN1, QKI, QRSL1, RALGAPA1, RBMS1, RER1, RFESD, RNF166, RTEL1, SARNP, SIX2, SLC35C1, SLC9A4, SMAD5, TADA2B, TECR, TMEM169, TMEM41B, TMEM87A, TRIM44, VPS52, VPS53, YBX1
